Paper: PMC7771094
Source: Rummagene, which extracts columns of genes from supplementary tables. Genes are given as human symbols even where the study used another organism, and not in the table's order.

Column: 12920_2020_832_MOESM5_ESM.txt--ATF2
Caption: Hub genes identified from the top 10 significant modules (see Additional file **5**)  Additional file 5. Edges weights for the top 10 modules for five psychiatric diseases in 12 spatiotemporal points. The first two columns are gene symbols, the third column is the Pearson Correlation Coefficient is the edge weight, and the last column is the corresponding Disorder spatiotemporal point. (A) ADHD: attention deficit hyperactivity disorder; (B) ASD: autism spectrum disorder; (C) BIP: bipolar disorder; (D) MDD: major depressive disorder; (E) SCZ: schizophrenia; FC: frontal cortex region, SM: sensory motor region, SC: sub-cortical region, TP: temporal-parietal cortex region, ST1: stage 1 (prenatal), ST2: stage 2 (after birth to 11 years old), ST3: stage 3 (older than 13 years)
Genes (977): AACS AAMP AARSD1 AASS ABCB1 ABCB6 ABCF3 ABI1 ABI2 ABL1 ABLIM1 ACACA ACACB ACADM ACIN1 ACTB ACTG1 ACTN1 ACTN4 ACTR10 ACTR1A ACTR2 ACVR1B ACVR2B ACVRL1 ADAR ADARB2 ADCYAP1R1 ADD1 ADISSP ADPGK ADRM1 AGL AGPAT3 AHCY AIM2 AKAP13 AKAP5 AKR7A2 AKTIP ALAS1 ALDH1A1 ALDH1B1 ALDH2 ALDH3A2 ALDH3B1 ALDOA ALG5 ALG6 ALOXE3 ALS2 AMACR AMBRA1 AMPD2 AMPH ANGEL1 ANGPT1 ANGPT2 ANK2 ANK3 ANKMY2 ANKRD27 ANKRD28 ANKRD37 ANKS1B ANP32E AP2B1 AP2M1 APC APEX1 APOC2 APP ARCN1 ARG2 ARHGAP21 ARHGAP25 ARHGEF4 ARHGEF6 ARID1A ARID1B ARID2 ARID5B ARIH1 ARL15 ARL6IP6 ARL8B ARMC8 ARRB1 ASB16 ASB7 ASNS ASTN2 ATF2 ATF6 ATN1 ATP1B2 ATP1B3 ATP5F1A ATP5F1B ATP6V0D1 ATP6V1A ATP6V1D ATRN ATXN1 ATXN3 ATXN7 ATXN7L2 AURKB AVIL B2M B3GNT4 BACE1 BAG5 BARD1 BAZ1B BBOX1 BBS1 BCAR1 BCCIP BCDIN3D BCKDK BCL11B BCL2 BCL7B BLOC1S1 BMI1 BMP2 BMPR1B BNIP3 BOD1 BPTF BRCA1 BRMS1 BSCL2 BSG BTD BTRC C1QA C1QB C1QBP C1QC C1QL1 C1QTNF1 C3orf62 CA10 CA2 CABLES1 CACNA1A CACNA1C CACNG4 CACYBP CAD CALM1 CALM2 CALU CAMK2D CAMTA1 CAND1 CANX CAPG CAPN1 CAPN7 CAPRIN1 CAPS CAPZA2 CARM1 CASP2 CASP3 CASP6 CAV2 CAVIN1 CBFA2T3 CBFB CBS CBX1 CBX5 CCDC12 CCDC121 CCDC47 CCDC6 CCDC66 CCDC71 CCDC8 CCDC93 CCDC9B CCNA2 CCND1 CCR1 CCT4 CCT5 CCT6A CCT8 CD276 CDC14B CDC16 CDC20 CDC37 CDC42EP4 CDC42SE1 CDC5L CDC6 CDH2 CDH4 CDK2 CDK5RAP3 CDR2 CDR2L CELSR2 CELSR3 CENPL CEP164 CEP170 CEP70 CETN3 CFAP298 CFB CFD CFL1 CGNL1 CHD2 CHD7 CHMP1A CHMP4A CHMP4B CHMP5 CHMP6 CHSY3 CKAP5 CKB CLASP2 CLCN2 CLEC11A CLIC1 CLINT1 CLTC CLU CNN2 CNNM2 CNOT1 CNTN1 CNTNAP4 COBL COL15A1 COPB1 COPS2 COPS3 COPS6 COPS7B COPS9 COX15 CPEB1 CPLX1 CPOX CPSF1 CPSF6 CPT1C CRABP2 CREB1 CREB3L2 CREBBP CREBZF CRELD1 CRIM1 CRK CRKL CSE1L CSMD2 CSMD3 CSNK1A1 CSNK1E CSNK2A1 CTBP1 CTCF CTDSP2 CTDSPL2 CTNNA1 CTNNB1 CTNND1 CTNND2 CTR9 CTSO CTSS CTTNBP2NL CUL1 CUL2 CUL3 CUL7 CUTA CXXC1 CYB5R2 CYC1 CYLD CYTH3 DAB1 DAP3 DAPK1 DCP1B DCTN2 DDB1 DDN DDOST DDR2 DDT DDX1 DDX17 DDX21 DDX23 DDX24 DDX27 DDX5 DDX56 DDX6 DEDD DERL1 DFFA DGKB DHDH DHX15 DHX30 DHX8 DHX9 DISP3 DLG1 DLG2 DLGAP2 DMXL2 DNAJA1 DNAJC19 DND1 DOC2A DOK6 DPH1 DPH2 DPP10 DPY30 DRG1 DSCAML1 DTWD2 DUSP16 DVL3 DYM E2F3 E2F4 E4F1 EAF2 EBNA1BP2 ECD ECT2 EDEM1 EEA1 EEF1A2 EEF2 EFHC1 EGFR EHMT2 EIF3D EIF3K EIF4E EIF4EBP1 EIF4EBP3 EIF6 ELAC2 ELAVL1 ELL EMILIN1 ENG ENO1 EP300 EP400 EPAS1 EPHA4 EPHB2 EPM2A EPOR EPS15 ERAP1 ERFE ERH ERLIN1 ESRRG ETF1 ETV6 EWSR1 EXOC2 EXOC4 EXOSC1 EYA2 F3 FAF1 FAF2 FAM107B FAM169A FAM3A FANCL FARP1 FARSB FASTKD5 FBXL12 FBXL17 FCGRT FGF12 FGF18 FGF22 FGF5 FGFR1 FHIT FHL3 FICD FLI1 FNDC3A FNDC4 FOXM1 FOXO1 FRAT2 FRMD3 FURIN FUS FUT1 FYN FZD4 FZR1 GABBR1 GABBR2 GAL3ST1 GALNT2 GAPDH GAPDHS GART GATAD2B GDE1 GFM2 GGA3 GIPC1 GLIS2 GLT8D1 GLUL GMFB GNAI2 GNL1 GNL3 GOLGA2 GOLM1 GORASP2 GPC1 GPN1 GPSM1 GRB2 GRTP1 GSK3B GTF2B GTF3A GYS1 H1-4 H2AC6 H2AC7 H2BC11 H2BC17 H2BC3 H3C10 H3C11 H3C2 H3C4 H3C6 H3C7 H3C8 H4C13 H4C2 H4C3 H4C4 H4C6 HARS1 HBP1 HDAC4 HDAC5 HDAC9 HEXA HGS HIF1A HINT1 HIP1 HLA-A HLA-B HLTF HMG20A HMOX2 HNRNPC HNRNPU HPS1 HPS5 HS2ST1 HSD17B14 HSD17B8 HSP90AB1 HSP90B1 HSPA12A HSPA1L HSPA4 HSPA5 HSPA8 HSPA9 HTT IBTK IDI2 IFRD2 IGFBP1 IGFBP2 IKBKG IL17RD IL6R IL6ST ILF2 ILF3 ING5 INO80 INPP5K INSM1 INSR IPO8 IQGAP1 IRAG2 IRF3 ISCA1 ISL1 ITCH ITPR1 JAK1 JARID2 JRK JUN KAT2A KAT5 KCMF1 KCNA5 KCNJ5 KCNMA1 KCTD13 KDM5A KEAP1 KHDRBS1 KHDRBS3 KHK KIDINS220 KIF23 KIF2A KIF2C KIF3A KIF3C KIF5B KLC2 KLC4 KLHDC8B KLHL20 KLHL7 KPTN KRT31 KRT5 KYAT1 LACTB2 LARP4B LATS1 LCOR LDB1 LIG1 LIG4 LIMA1 LIMD2 LIN37 LIPE LMAN2L LMO3 LNPEP LNX1 LNX2 LPIN1 LRP1 LRP6 LRPPRC LRRC4B LRRK2 LRRTM2 LSAMP LYAR LYRM7 LZTR1 MACROD2 MAD1L1 MAFB MAGI1 MAGI2 MAGI3 MAN1C1 MANBA MAP1A MAP1LC3A MAP1LC3B MAP1LC3B2 MAP2K3 MAP2K4 MAP3K12 MAP3K5 MAP3K7 MAP4K5 MAP6 MAPK1 MAPK10 MAPK14 MAPK8 MAPK9 MAPRE2 MAST1 MAT2A MATR3 MAX MAZ MBD1 MBD3 MBD6 MCHR1 MCM10 MCM3 MDH2 MDK MDM2 MECP2 MED13 MED4 MEF2A MEF2C MEGF10 MELTF MEN1 MERTK MGRN1 MIA2 MINDY1 MINK1 MKKS MKRN2 MLF1 MLST8 MMACHC MMP15 MMS19 MPZ MRPL11 MRPL15 MRPL3 MRPL53 MRPS14 MRPS22 MST1 MT2A MTA2 MTMR10 MTNAP1 MTR MYB MYC MYH9 MYO1C MYO5B NBAS NCBP2 NCKAP1 NCOA2 NCOA6 NCOR1 NCOR2 NCSTN NDUFA10 NDUFA13 NDUFA2 NDUFA6 NDUFS1 NDUFS3 NECAP1 NEDD4L NEDD8 NEUROD1 NF1 NFIX NGF NHSL3 NNT NOB1 NOL9 NOLC1 NOP56 NOTCH1 NPLOC4 NRBP1 NRIP1 NRXN1 NSF NSUN2 NSUN5 NT5DC2 NTRK3 NUBP2 NUDT21 NUP43 NUP50 NUP93 NUPR1 NVL NXF1 OAZ1 OBSL1 OGT OLA1 OPRL1 OTUB1 OTUD4 PACSIN1 PAG1 PAK2 PALB2 PALM2AKAP2 PARG PARP1 PARP4 PARVB PAXIP1 PBRM1 PCDH1 PCDHA4 PCGF1 PCNA PDGFRB PDIA3 PDK1 PDLIM2 PEX5 PFKFB2 PGAM1 PGM1 PGS1 PHKG1 PHLDA2 PIK3R2 PINK1 PJA1 PKIA PKN2 PLA2G7 PLCG1 PLD2 PLEKHB2 PLK1 PLRG1 PMP22 PNMT POLR2A POLR3A POU3F2 PPFIA1 PPFIA2 PPM1A PPM1G PPP1CA PPP2CA PPP2R2B PPP3CA PRDX6 PRKAA1 PRKACA PRKAR1A PRKAR2A PRKCB PRKCQ PRKDC PRKRA PRMT1 PRPF31 PRPS1 PRRX1 PRSS23 PSAP PSEN1 PSIP1 PSMA1 PSMA2 PSMA3 PSMA4 PSMA5 PSMA6 PSMA7 PSMB3 PSMB8 PSMC2 PSMC6 PSMD13 PSMD14 PSMD8 PSME3 PSMF1 PSMG2 PSPH PTBP1 PTK2 PTPN1 PTPN11 PTPN5 PTPRD PTPRG PTPRK PXN QRICH2 RABEP1 RABEPK RAD23A RAE1 RANBP1 RANBP2 RANBP3 RAPGEF2 RASGRF1 RASGRP3 RASSF1 RBBP5 RBL2 RBM39 RBM4 RBM4B RBM5 RBPMS RCHY1 RCL1 RCVRN RETREG2 RETSAT RFFL RHBDD3 RHOC RIN1 RING1 RIOK3 RIPOR1 RMC1 RND2 RNF11 RNF123 RNF20 ROBO2 RPA1 RPA2 RPS5 RPS6KB1 RRAS2 RUNX1T1 RUVBL2 RXRA RXRB RYK RYR2 S100A10 SAAL1 SAFB2 SAMM50 SART3 SCAF1 SCNM1 SDC1 SEC23A SEH1L SELENOH SEMA3F SEMA4F SEPTIN9 SETD7 SF3A3 SGO1 SH3GL2 SHC1 SIN3A SKI SKP2 SLAIN2 SLC1A3 SLC29A1 SLC2A5 SMAD3 SMAD4 SMAD6 SMARCA4 SMARCB1 SMARCD1 SNAP23 SNAP25 SNRNP200 SOCS1 SORBS2 SORCS1 SORT1 SP1 SPOUT1 SPRED1 SPTAN1 SPTBN1 SQSTM1 SRP9 SRPK1 SRPK2 STAT1 STAT3 STAU1 STK16 STX1A SULT2B1 SUMO3 SUPT16H SUPT7L SURF4 SUZ12 SV2C SYT1 SYT2 TAF1 TAP1 TARBP2 TBC1D20 TBL1XR1 TBP TCF12 TCF24 TCF25 TCF4 TCP1 TERF2 TFAP4 TGFB1 TGFBR2 THOC1 THRA THRAP3 TIAM1 TIRAP TJP1 TLE5 TLN2 TMED10 TMEM182 TMEM25 TNKS2 TNS1 TOP1 TP53 TRAF6 TRIM2 TRIM23 TRIM32 TSC22D4 TUBA1A TUBA1B TULP3 UBA2 UBE2I UBE2K UBQLN4 UBR1 USHBP1 USP32 USP33 USP7 VAC14 VPS53 VPS72 WAC WASHC3 XPO1 YJU2 YWHAB YWHAE YWHAQ ZBTB8B ZNF202 ZNF250

Column: 12920_2020_832_MOESM5_ESM.txt--BRCA1
Genes (1043): ACADM ACIN1 ACTG1 ACTR1A ALDH2 AMBRA1 ANGPT2 ANKRD28 APP APPL1 ARHGAP25 ARID1B ARIH1 ATF2 ATF6 ATP5F1A ATP5F1B ATP6V1A ATP6V1G1 BAALC BACE1 BCCIP BCKDK BCL2 BMPR1B BNIP2 BPTF BTN3A3 BTRC C1QB C1QBP C1QC C1orf226 C8orf34 CACNG4 CALM1 CALM2 CALU CAND1 CANX CAPRIN1 CAPZA2 CASP2 CAVIN1 CAVIN2 CBFA2T3 CBFB CBX1 CCDC121 CCDC6 CCDC8 CCNA2 CCND1 CCT4 CCT5 CCT6A CCT8 CDC14B CDC20 CDC37 CDC37L1 CDC6 CDK2 CDK5RAP3 CELSR3 CENPN CEP170 CETN3 CFAP298 CFL1 CHMP4B CHMP6 CKB CLASP2 CLIC1 CLINT1 CLTC CLU CMBL CNOT1 COPB1 COPG2 COPS3 COPS6 COPS7B COPS9 COX15 CPEB1 CPSF6 CPT1C CREB1 CREBBP CRELD2 CRIM1 CRK CSNK1A1 CSNK1E CSNK2A1 CTCF CTDSPL2 CTNNA1 CTNNA3 CTNNB1 CTNND1 CTR9 CUL2 CUL3 CUL7 CUTA DAP3 DAPK1 DCP1B DCTN2 DDOST DDX1 DDX17 DDX21 DDX27 DDX5 DDX56 DDX6 DECR1 DERL1 DHRS1 DHX15 DHX30 DHX36 DHX8 DHX9 DLG1 DLGAP2 DNAJA1 DNAJC19 DND1 DOK6 DPH2 DPY30 DTWD2 DVL3 DYNC1I2 E2F3 E2F4 ECD ECHDC2 ECT2 EDC3 EEA1 EEF2 EGFR EHMT2 EIF3K EIF4E EIF4E2 EIF6 ELAC2 ELAVL1 ELL EMILIN1 EMILIN2 EMX2 ENG ENO1 EP300 EPHA4 EPHB2 EPN1 EPRS1 ERH EWSR1 EXOC4 EXOC5 EXOSC1 F3 FAF1 FAF2 FAM107B FAM171B FAM3A FANCM FARP1 FAT3 FBXL12 FBXO21 FGD3 FGF22 FGFR1 FHIT FHL3 FHOD1 FLI1 FMN2 FNDC4 FOXM1 FOXO1 FURIN FUS FYN G3BP2 GABBR1 GABBR2 GAPDH GAPVD1 GART GATAD2B GBGT1 GCDH GDE1 GGA3 GIPC1 GKAP1 GMEB2 GNB2 GNL3 GOLGA2 GOLGA7B GOLM1 GORASP2 GPC1 GPN1 GPR78 GPRC5B GPSM1 GPSM2 GRB2 GREM2 GSG1 GSK3B GTF2B GTF2I GTF3C1 GTPBP3 GYS1 H1-4 H2AC6 H2AC7 H2BC11 H2BC17 H2BC3 H3-3B H3C10 H3C11 H3C2 H3C4 H3C6 H3C7 H3C8 H4C13 H4C2 H4C3 H4C4 H4C6 HARS1 HBP1 HDAC4 HDAC5 HDAC9 HEXA HEY2 HGS HIF1A HINT1 HINT3 HIP1 HLA-A HLA-B HLA-C HLA-F HLTF HMG20A HMGA2 HMGN2 HNRNPC HNRNPU HS2ST1 HSP90AB1 HSP90B1 HSPA12A HSPA12B HSPA1L HSPA4 HSPA5 HSPA8 HSPA9 HTR2A HTT HYAL2 IBTK ICAM2 IKBKG IL34 IL6ST ILF2 ILF3 ING5 INHBA INO80 INPP5K INSR INTU IPO8 IQGAP1 IRF3 IRF5 IRF8 ISL1 ITCH ITGA5 ITPR1 JAK1 JPT1 JUN KAT2A KAT5 KATNA1 KCNAB1 KCNJ4 KCNJ6 KCTD13 KEAP1 KHDRBS1 KHK KIDINS220 KIF23 KIF2A KIF3A KIF3B KIF3C KIF5B KLC4 KLF6 KLHDC2 KLHL17 KLHL20 KLHL35 KLHL7 KPTN KRABD5 KRT31 KRT33B KRT5 LAPTM4A LARP4B LATS1 LCA5 LDB1 LIG1 LIG4 LIMA1 LIN37 LMO3 LNPEP LNX1 LRP1 LRP6 LRP8 LRPPRC LRRK2 LY96 LYAR LYPLA1 MAD1L1 MAFB MAGI2 MAGI3 MAN1A2 MAP1LC3A MAP1LC3B MAP2K3 MAP2K4 MAP3K2 MAP3K5 MAP3K7 MAP4K5 MAPK1 MAPK10 MAPK14 MAPK6 MAPK8 MAPK8IP3 MAPK9 MAPRE2 MAST1 MAT2A MATR3 MAX MAZ MBD1 MBD3 MCL1 MCM10 MCM3 MDGA1 MDH2 MDM2 MECP2 MED13 MED4 MEF2A MEF2C MEN1 METTL9 MGRN1 MINDY1 MKKS MKRN2 MKS1 MLF1 MMP15 MMS19 MORF4L2 MRAP MRFAP1 MRM1 MRPL11 MRPL15 MRPL3 MRPL47 MRPS31 MT2A MTA2 MTIF3 MTPN MTR MUSTN1 MX1 MXD4 MYB MYBL2 MYC MYH7B MYH9 MYO18A MYO1C MYO5B MZF1 NAGA NAGPA NBAS NCKAP1 NCOA2 NCOA6 NCOR1 NCOR2 NDUFA10 NDUFA13 NDUFA2 NDUFA6 NDUFB10 NDUFB4 NDUFS1 NDUFS2 NDUFS3 NEBL NECAP1 NEDD8 NEK6 NES NEUROD1 NF1 NFATC4 NGF NGLY1 NIPSNAP3A NLGN1 NLN NME1 NMT2 NOB1 NOLC1 NOP56 NOS1 NOTCH1 NPC1 NPLOC4 NR2F2 NRAS NRBP1 NRIP1 NSF NSUN2 NTRK3 NUBP2 NUCKS1 NUDT12 NUDT14 NUDT18 NUDT21 NUP153 NUP43 NUP50 NUPR1 NVL NXF1 NXT1 OAZ1 OAZ3 OBSL1 OLA1 OSMR OSTC OTUB1 OXA1L P2RX7 PACS1 PACSIN1 PAK2 PALB2 PALM2AKAP2 PARG PARL PARP1 PARP6 PAXIP1 PBRM1 PCDH1 PCDHA4 PCDHA8 PCNA PDCD10 PDE10A PDE3B PDE5A PDGFRB PDGFRL PDIA3 PDIA6 PDZD2 PEA15 PES1 PEX5 PFKFB2 PGAM1 PGM1 PGM3 PGS1 PHAX PHLDA2 PHRF1 PIK3C2A PIK3R2 PINK1 PJA1 PKMYT1 PKN2 PLCE1 PLCG1 PLEKHB2 PLK1 PMCH PMP22 PNKD POFUT1 POLR1C POLR2A POLR3A POU3F2 PPFIBP1 PPIB PPM1A PPM1G PPP1CA PPP1R14B PPP1R15A PPP2CA PPP2R2B PPP2R2D PPP2R5C PPP3CA PPP4R1 PRC1 PRDX3 PRDX6 PRKAA1 PRKAA2 PRKAB2 PRKACA PRKACB PRKAR1A PRKAR2A PRKCB PRKDC PRMT1 PRMT2 PROCR PRPH PRPS1 PRSS23 PSAP PSEN1 PSIP1 PSMA1 PSMA3 PSMA4 PSMA5 PSMA6 PSMA7 PSMB3 PSMB4 PSMB8 PSMC2 PSMC6 PSMD13 PSMD14 PSMD8 PSME3 PSMF1 PSMG2 PSPH PTBP1 PTBP2 PTCH2 PTGER4 PTK2 PTPN1 PTPN11 PTPN23 PTPN5 PTPRD PTPRG PTPRH PTPRK PTPRM PUF60 PUM2 PXN PYGO2 QRICH1 RAB11A RAB22A RAB2A RABEP1 RABEPK RAD23A RAD23B RAD9A RAE1 RAI1 RAMP3 RANBP1 RANBP2 RANBP3 RANGRF RAPGEF2 RARS1 RASGRF1 RASGRP2 RASGRP3 RASSF1 RBBP5 RBL2 RBM39 RBM4 RBM4B RBM5 RBMX RBPMS RBX1 RCHY1 RCN1 RDX REC8 REEP5 RELN RFC1 RFFL RFXANK RGS16 RGS19 RGS9 RHOC RHOJ RHOU RIMBP2 RIN3 RING1 RIOK3 RNF11 RNF123 RNF2 RNF20 RNF31 RORB RPA1 RPA2 RPGRIP1L RPRD1A RPS5 RPS6KB1 RRAS2 RSAD1 RSBN1 RSU1 RUNX1T1 RUVBL2 RXFP1 RXRA RXRB RXRG RYK RYR2 RYR3 S100A12 SAAL1 SACS SAFB SAFB2 SAMM50 SAT2 SCAF1 SCN1A SCRIB SDC3 SEC13 SEC23A SEC31A SEH1L SEL1L SENP8 SEPTIN9 SERPINA1 SERPING1 SERTAD3 SETD1A SETD6 SETD7 SF1 SF3A3 SGCG SGO1 SGSM1 SH2B2 SH3BGR SH3BP5 SH3GL2 SHC1 SIAE SIN3A SIPA1 SIRPB1 SIVA1 SKI SKP2 SLAIN2 SLC16A7 SLC1A3 SLC25A17 SLC26A6 SLC27A2 SLC2A5 SLC33A2 SLC38A7 SLC4A8 SLC66A3 SLC7A6 SLIT2 SMAD2 SMAD3 SMAD4 SMAD5 SMAD6 SMAD7 SMAD9 SMAP2 SMARCA4 SMARCA5 SMARCAD1 SMARCAL1 SMARCB1 SMARCC1 SMARCC2 SMARCD1 SMPDL3A SMU1 SNAI1 SNAP23 SNAP25 SNAP91 SNAPIN SND1 SNF8 SNRNP200 SNRPA1 SNRPG SNX14 SNX29 SOCS1 SORBS1 SORBS2 SORCS2 SORT1 SOX10 SOX11 SP1 SPAST SPATA2L SPHK2 SPMIP6 SPTAN1 SPTBN1 SPTBN2 SQSTM1 SRCAP SREBF2 SRP9 SRPK1 SRPK2 ST6GAL1 ST6GALNAC3 ST6GALNAC6 STAB1 STAM STAT1 STAT3 STAT5B STAU1 STAU2 STK10 STK11 STK16 STK24 STK32C STON2 STOX2 STX1A STX8 STXBP1 STXBP3 STYXL1 SUB1 SUCLG2 SULT1C4 SUMO3 SUPT16H SUPT7L SURF4 SUSD2 SUZ12 SYNJ1 SYT1 SYT4 TAF1 TAL2 TALDO1 TAMALIN TANK TAP1 TAPBP TARBP2 TARDBP TBC1D15 TBC1D23 TBL1XR1 TBP TBXAS1 TCF12 TCF20 TCF25 TCF4 TCF7L1 TCP1 TCTA TECPR2 TEK TERF1 TERF2 TES TET2 TFAP4 TFG TGFB1 TGFBR2 TGFBRAP1 TGOLN2 THOC1 THRA THRAP3 THRB THYN1 TIAM1 TINF2 TIRAP TJAP1 TJP1 TJP2 TKT TLN2 TMED10 TMED2 TMEM108 TMEM131 TMEM160 TMEM168 TMEM17 TMEM25 TMEM59 TMEM98 TNKS TNKS2 TNS1 TOLLIP TOP1 TOP2B TOR1AIP1 TP53 TRAF6 TRAP1 TREX2 TRIM23 TRIM32 TRIM33 TRIM54 TRIM62 TRIP10 TRMT1 TRPC4AP TRPM4 TRUB1 TSC22D1 TSC22D4 TSPAN17 TSSK6 TTC21B TTC7A TUBA1A TUBA1B TUBB2B TUBB3 TUBGCP2 TUFM TULP3 TUSC1 TWIST2 TXN TXNL1 U2AF1L4 UBA1 UBA2 UBASH3B UBE2C UBE2I UBE2K UBE3A UBQLN4 UBR1 UBR3 UBXN10 UBXN11 UBXN2A UCKL1 ULBP3 UNC45A UNC5C UQCRC1 USHBP1 USP19 USP32 USP33 USP4 USP47 USP7 VAC14 VAMP2 VAPA VAPB VARS1 VDAC2 VDAC3 VEGFA VEPH1 VPS52 VPS53 VPS54 VPS72 WAC WASL WDFY3 WDR82 WNK1 WNK2 WTIP WWC1 XAB2 XPNPEP1 XPO1 XPR1 XRCC5 YPEL1 YPEL5 YTHDC2 YWHAB YWHAE YWHAG YWHAH YWHAQ YWHAZ ZBTB20 ZBTB40 ZBTB8B ZC3H12C ZC3H15 ZCCHC8 ZDHHC12 ZDHHC17 ZDHHC2 ZDHHC5 ZEB2 ZER1 ZFAND3 ZFP2 ZFYVE16 ZMYM5 ZMYND10 ZMYND19 ZNF136 ZNF165 ZNF233 ZNF250 ZNF276 ZNF318 ZNF334 ZNF34 ZNF354A ZNF383 ZNF473 ZNF480 ZNF483 ZNF512B ZNF518A ZNF532 ZNF557 ZNF580 ZNF592 ZNF593 ZNF616 ZNF684 ZNF761 ZNF768 ZNF827 ZNFX1 ZNHIT1 ZSCAN23 ZWILCH ZYX

Column: 12920_2020_Article_832.nxml--Gene_Disorder
Caption: all significant modules and determined their overlap in all points across all disorders (Table **4**)  Hub genes identified from the top 10 significant modules (see Additional file 5)EP300CREBBPAPPATF2MYCRBL2HIST1H4BHIST1H4DGRB2
Genes (6): ATF2 CTNNB1 GRB2 LNX1 MAPK9 MUSTN1

Column: 12920_2020_Article_832.nxml--ASD
Genes (8): ACTB CTNNB1 CUL3 ELAVL1 GRB2 MDM2 MYC RBL2

Column: 12920_2020_Article_832.nxml--BIP
Genes (7): APP ATF2 CAND1 CCT4 CTNNB1 CUL2 RBL2

Column: 12920_2020_Article_832.nxml--MDD
Genes (9): ATF2 DHX9 E2F4 HTT JUN NXF1 TAF1 UBE2I XPO1

Column: 12920_2020_Article_832.nxml--SCZ
Genes (9): APP ATF2 CREBBP EP300 GRB2 H4C2 H4C4 MYC RBL2
